Paper: PMC10291796
Gene lists read by software from the paper's tables and supplementary files (Rummagene). Names were converted to human gene symbols, whatever the organism studied; row order is not kept.

Column: 12943_2023_1799_MOESM2_ESM.xlsx-Supp__Table_2_Antibodies-Unnamed_1
Caption: concentration of 3 mg/ml in H2O. Nanoplasmid sequences can be found in Supplementary Table **1**  Additional file 2
Genes (13): CD69, EGFR, CD4, IL2, LAMP1, CD8A, PTPRC, CCR7, HAVCR2, TNF, LAG3, ENTPD1, NGFR
